Gene lists read by software from the paper's tables and supplementary files (Rummagene). Names were converted to human gene symbols, whatever the organism studied; row order is not kept.

Genes (18): RPL37, CPT1B, ACACA, SCD, FADS1, MSTN, METTL1, SQLE, MYOD1, PLAAT3, SLC19A1, GUSB, IGF1R, ABCC4, THRSP, FADS2, YWHAZ, RPL19
Column: DataSheet_1.docx-1-PCR_conditions1
Caption: age, slaughter weight, and growth rate of the two management strategies are presented in **Supplementary Table 1**  Click here for additional data file

Paper: PMC6834778
